Source: Rummagene, which extracts columns of genes from supplementary tables. Genes are given as human symbols even where the study used another organism, and not in the table's order.

Genes (888): NOM1, FEN1, THOC2, TBC1D10B, AP3B1, EMD, SAP30BP, SAR1B, ASCC2, MICAL3, NACA, RPL38, SCRIB, HSPH1, EGFR, TMEM131L, TUBB, C11orf98, C2CD2L, USP30, NUMBL, DNM1L, ERCC6L, PIP, MIGA1, TOP2A, VPS13C, ANK3, PBXIP1, SEC24B, RAB21, RAB11FIP5, PLCH1, RPS8, HSPA9, MCM4, SGPL1, KIF5B, JAK1, AIFM1, WASHC2A, CTPS1, KIF1C, DHCR7, TUBB4B, CYB5B, MTMR6, NOP58, MARCKSL1, DSP, SDAD1, COPA, GOLGB1, RAP1GDS1, SLC16A1, SRPRA, WIPI2, ZC3HAV1, MAGED1, KPNB1, SMC4, LBR, MSH6, PPP1R12A, CALD1, PEX11B, RAD54L2, BCAS3, SLC19A1, IQGAP1, SLITRK5, AASDHPPT, IPO5, STEEP1, WDR44, DVL2, VAPA, EIF4G1, SLU7, RPS6, UPF3B, AMOT, RPS26, CC2D1A, SYNE2, FMNL3, RBSN, HK1, STIP1, CNN3, ABCD3, SPCS2, SLC33A1, PREB, MTARC2, EIF4A1, IGF2R, CKAP5, USP33, NRAS, FAM114A2, DCD, KIF2A, EHBP1, SRRM2, ZC3H7A, AFG3L2, CIAPIN1, RPAP3, EIF5A, H1-4, UBE4A, FAM135A, KNOP1, KIF4A, CLINT1, VAMP3, AGTPBP1, EXOC6, EIF5, GOLGA2, EXOC6B, RUVBL1, EIF3C, YTHDF2, DNAJB1, TCERG1, SPEN, MAP7D3, TOMM70, BBX, DOCK7, XPO1, TEX2, STT3B, TJP2, GTF2I, U2SURP, CD2AP, PALD1, GTF3C1, SPAG5, NECTIN2, C17orf75, LPCAT1, EXOC5, CCDC47, CPD, CSDE1, HM13, DST, SPART, VAPB, GPAT3, ALMS1, ALDH1L2, HACD3, PHLDB2, HDAC5, CNOT12, PTPN23, FAM91A1, SMC2, SON, MAP4, REPS1, DDRGK1, LRRC57, PRRC2A, SLC25A5, FASN, TOR1AIP1, SEC22B, AKAP9, RRP1, HSP90AB1, ACSL3, TAGLN2, RPS14, NAT10, CPNE8, BRAP, OSBPL9, EPB41L2, RPL35, UBE2O, MYO1E, AKAP12, ABCC5, NUP214, EIF3A, RIF1, EI24, KTN1, RAPGEF2, SEC61B, EXOC1, SLC7A5, CD99, RICTOR, PRKDC, TP53BP2, RAI14, CISD2, UBXN4, BSG, EIF2B5, ELP1, MTDH, NEMF, EPB41, PHF8, EZR, PDCL, PPFIA1, CEP170, MFF, MIA3, WNK1, LARS1, RPL13, ENO1, JPH1, DPM1, ATP2B1, DHX9, SNRNP200, MYO6, MRTFB, CTTN, RPS4X, ZNF281, GOLGA5, RPS29, PDLIM5, ARMCX3, SMPD4, AUP1, ABCF1, PTK2, MACF1, TSC1, DHX15, NF1, OSBPL3, AHNAK, EXOC3, KIF13B, SF3B1, ESYT2, NCAPD3, SLC1A3, RPS20, DVL3, UBAP2L, PIK3C2A, TTK, CAMSAP1, RABL3, LSG1, SEMA4C, GPRASP2, RABL6, RAB29, MCAM, DYNC2I1, PGRMC1, DZIP3, USP14, CCDC59, OSBPL6, TRIO, RPS24, HNRNPH1, PEAK1, NUP155, MAVS, GDAP1, KPNA2, ACACA, ATP2A2, CRK, DDX3X, SLC38A2, GPRIN1, PKN2, SEC24A, RIOK1, FAF2, EPS15L1, ARL6IP5, RPL8, EFHD2, RABGAP1, EPB41L5, EIF4B, ITSN2, DAXX, RPS3A, PRDX1, CYB5R1, MMS19, HCFC1, EMSY, TMEM131, DDX21, KIF11, C2CD5, SRP68, NONO, NDRG1, RAB3GAP1, CNP, GAPVD1, VPS13A, RBFA, TACC1, MYO9A, COPG2, PSEN1, TXNL1, SH3D19, CENPE, ABCF2, H1-0, SMG7, PDXDC1, NUCLEOLIN, AGK, RPL37A, ALDH1B1, HSPA6, TTF1, AHNAK2, GCN1, ERBIN, YKT6, GIGYF2, SLC26A6, CRYBG3, VPS13D, NDC1, SLC1A5, RAB7A, CPT1A, HSPA1B, ARMC10, PEX1, SLC25A1, GOLGA3, GARRE1, UBAP2, XPO5, GGA3, IRS4, COPB2, ARPIN, LRPPRC, CLGN, PGRMC2, RDX, DLGAP5, ARHGAP1, C1orf35, STAU1, POLD1, CORO7, IPO9, SNX1, TECR, GCC2, ATP5F1A, NOC3L, BCR, PHF6, TBL2, LONP1, PARP1, RALGAPA1, SEC62, ROCK2, RPL21, CISD1, CDK5RAP3, NAP1L4, INPP5F, CCDC43, TNRC6B, SCYL2, TIPRL, ACBD3, UPF2, ATAD3A, RRP1B, ANXA2, LRRFIP1, OSBPL11, SCYL3, MIEF1, BPTF, IPO7, OCIAD1, SEC23IP, FLNC, PLS1, TOX4, SLC3A2, G3BP1, RAPH1, FHOD1, NPLOC4, EPS15, VAMP7, PRKD3, TRIP11, SEPTIN9, DIS3, RAB3GAP2, ANKS1A, SYNJ1, TMX1, WDR11, ITGB6, CHMP2B, RBM25, PCBP1, FKBP8, ZC3H11A, GTPBP4, PPFIBP1, OSBPL8, EXOC4, PPIA, AP2B1, OLA1, RAB11FIP1, TCOF1, PAPOLA, TANC1, VKORC1L1, VDAC2, TMF1, HBS1L, DIDO1, STIM2, AKAP1, N4BP1, AKAP13, CORO1B, STK39, USP5, RASAL2, HSPA5, CCT8, MUC19, IARS1, FERMT2, CEP85, SRRM1, NISCH, ARHGAP35, VBP1, TDRKH, RPL23, STIM1, MICU1, NSDHL, ANKRD17, UBE2J1, SND1, DNAJC16, HNRNPK, TOP1, CLMN, NOTCH2, FUNDC2, APBB1, TMEM87A, WDR6, BAX, ERC1, KIF14, CUL4B, TTF2, SYAP1, ST13, HGS, ATG2B, TUBA1A, NSFL1C, LYPLA2, ELP4, FANCD2, CCDC88A, MYH9, PLEKHA1, CACHD1, RPL6, RALGAPA2, FTSJ3, MTHFD1, RPL36AL, GNL3, SNAP47, EIF5B, ATXN2, UTP20, PLEKHA5, RPL28, GAPDH, TLN1, HSD17B12, CHD8, DLG1, STX5, SLC4A7, WARS1, AGAP3, NOP56, FKBP4, PCCA, VPS51, YEATS2, PRRC2C, PHGDH, BRIP1, PC, EPRS1, VPS54, TUT4, TBC1D2B, ESYT1, RANBP2, TBR1, PRSS3, USP9X, RRBP1, ROCK1, TNIK, PPP1R37, ATP5F1B, PHACTR4, NAA50, PEX14, FLNB, DIAPH3, TP53I11, SMCR8, ALDH3A2, FLNA, ZNF598, GPATCH4, SBF1, CAD, HSPA8, SLC12A7, RPS18, RPL26L1, UBIAD1, ARRB2, ZMYM1, SLC12A2, LIN54, STAT3, LARP4, RPS27, GAK, VCP, MDN1, INF2, UNC5B, DDX18, UFL1, FNDC3A, PKM, GNL3L, STRAP, CANX, VANGL1, TBC1D4, RANBP3, EIF2AK3, AHCTF1, SH3PXD2B, MCM5, PARG, RTN4, NUDC, COPB1, CENPF, CACYBP, DENND4C, PEX13, TUBA1B, HSPA4L, TFRC, SLK, PRPF40A, SLC38A1, ANKLE2, DNAJC7, RPS27A, DNMBP, EFL1, GPAM, RAB10, COPG1, EXOC7, CNOT1, DDX10, IBTK, RAPGEF6, TUFM, PRPF8, POR, GART, CKAP4, ANKHD1, SURF6, STX18, ACBD5, CPSF3, ZNF318, SCYL1, ADD3, PTPN1, YTHDC2, SMAP1, ATXN2L, SCAMP1, STMN2, USP10, RPS5, SUGT1, DDX54, RARS1, RPS2, DHX29, PTPN13, FAU, FANCI, CIP2A, EIF4G2, BCL2L13, CCT6A, RNF213, BOD1L1, PTDSS1, MAPRE2, DNAJC1, TCP1, PCNP, XPOT, ACTG1, SRP72, MTFR1, MYCBP2, NAV1, ATP5F1C, SLC25A6, SCAF1, CEP350, MAP4K4, RPL11, CLCN7, TOMM20, GBA2, ZYX, HNRNPD, INPPL1, RBM26, RPL32, RPL29, GPAT4, MXRA7, SSR1, SNAP29, EXOC2, RAD50, RAP2C, RPS25, HSPD1, DHX57, MICU2, RANBP1, USP7, ECD, ADD1, CHCHD3, FHL1, PLA2G4A, HSP90AA1, RPL10, FRG1, PI4KA, CHMP7, IGF2BP1, IGBP1, AKAP17A, MYO9B, EIF4ENIF1, PRP4K, UTRN, ARF1, CHD6, RPS3, SRP54, XRN1, PIK3C2B, MRE11, EIF4H, PDZD8, EMC8, AARS1, RPL36A, RPL19, BOP1, VRK2, NAP1L1, TIMM50, LTN1, CEP192, MTR, HDLBP, GORASP2, MAP1B, RPL23A, UPF1, MARCKS, HSPA4, FAM169A, NUMA1, CPSF6, PDLIM1, GOLGA4, MYBBP1A, AFDN, CHD4, RANGAP1, AAK1, TMPO, EXD2, POLR2B, RPS16, PYGL, RPL27A, ARCN1, HAUS6, DVL1, MTX3, HK2, SLC30A1, RPL37, HNRNPA1, TTC28, NCK1, LARP1, RPS23, PCNT, MTARC1, CHML, MAOA, IARS2, LEMD3, R3HDM1, MICALL1, ANK2, CEPT1, H3C1, EPB41L3, HMOX2, LYAR, CEMIP2, SYNJ2, CRKL, SLC25A3, SEC16A, HELZ, CEP78, MCCC1, PDAP1, ARHGEF40, LUZP1, PRKAR2A, DBNL, RALBP1, CDKAL1, NOP16, TUT7, PPP1CC, NEK4, POLR2A, NUMB, OCRL, DGKE, WAPL, TPR, NPM1, RPS9, PNPLA6, RPL26, ITGB1, ACAT1, AHSA1, CXADR, GNL2, RPL24, EEF2, TEX264, CAMSAP2, ANKRD26, SERBP1, CLCC1, PIK3R4, UNC45A, ACACB, SYNE1, CCT2, MCL1, CEP55, SF3B3, STBD1, UACA, CYP51A1, RFC1, ARFGAP1, MARF1, ZBTB33, NUP153, VPS13B, DSC2, SRPRB, WWOX, KIAA0319L, RALB, RAB6A, ACLY, CTNND1, RPL34, NTPCR, ATP1A1, CYFIP2, RALGAPB, SMC1A, MAGED2, ETFA, MACO1, AP3D1, RPL17, EIF4G3, MCM3, VCPIP1, CAMLG, RPS11, HLCS, DENND4A, PFAS, CYFIP1, GEMIN5, TJP1, PSMD4, UNC13B, ANKRD50, TAOK2, STAT1, RHOT2, UBE2M, APC, RRP12, DSG2, LRBA, MYO10, IFIT5, CDC42BPA, HNRNPU, VCL, PDCD5, LRRC59, CBL, PCBP2, AGAP1, PELO, USP15, SLC6A15, ASCC3, SEC63, LARP4B, SLC5A3
Column: elife-45916-supp4.xlsx-RalB_GV-Gene_NAME

Genes (1131): RPL31, TOMM22, HK2, TXNL1, RABGAP1L, PRXL2A, COXFA4, HSP90AB1, COPA, SCYL2, PHGDH, PIKFYVE, RPS19, AASDHPPT, TLN1, LRBA, RARS1, EPS15, NHLRC2, PRPF8, CPSF3, AARS1, RPL13, CTPS1, ESF1, VPS13A, LRRC40, EIF4G2, SLIT2, UPF2, MYO9B, RNF213, UBAP2, POR, ANXA2, ATP1A1, RIPK1, ARCN1, FUNDC2, RAI14, TTC1, NANP, CDV3, S100A8, DNMBP, WARS1, MAP1B, SCAMP1, HACD3, CDC37, TANC2, NUP153, CYB5A, MTARC2, RPS24, SLC6A15, XPO5, SH3PXD2B, XRCC6, NPM1, NECTIN2, CYP51A1, RAB11B, ROCK2, MTARC1, CEP78, EDRF1, MMGT1, SCFD1, VMA12, AFG3L2, SEC63, TOP1, RPS12, FNDC3A, FAM171B, SNX1, RPS2, TARS2, ANKS1A, STRAP, CENPF, PLEKHA1, RRP1, NF1, POLD1, AKAP1, FARSA, FAM114A2, HGS, FEN1, TNIK, FLNA, CDK5RAP3, VAMP2, GAK, TPR, MRPL34, DCTN1, RPL29, CANX, GPRASP2, GGA3, TIMMDC1, HSPA5, IPO9, SCAF1, ABCF3, TRIO, BSG, TRIM9, RPS14, PRKCD, TBC1D15, RIOK1, MAP7D3, HNRNPU, MIF, VPS54, CPD, YEATS2, RSBN1, SMC4, SNX2, TMEM135, RABL6, CYFIP2, AAK1, EPHA2, YKT6, PIH1D1, RPS27A, MIGA1, DNAJC16, FAM91A1, MED1, NUP155, NUCKS1, CIAPIN1, PCNP, TUBA1A, PSEN1, RBSN, TYW1, DYNC1H1, MCM3, CALD1, JAK1, LYPLA2, TOMM20, LRRC59, PHF8, FMNL3, SCAMP3, CDC42BPA, MYH9, CPNE8, BCAP31, MYCBP2, MAGED1, CKAP4, SLC3A2, SGO2, SMCR8, RABGAP1, RRP12, XIAP, RPL8, SLC25A6, SPART, DDX41, PCBP1, HAUS6, SF3B1, ASNS, ARFGAP3, CEPT1, OSBPL8, ZC3H7A, CHD2, LRPPRC, TMEM9, PSMA4, UBE4A, MAP4K4, CCT8, CHMP4B, ATAD1, DDX18, PARG, GPRIN1, DDX27, CHMP7, STIM1, TTC3, MTMR1, NECTIN3, PEX1, KDM3A, PPFIBP1, LTN1, AGFG1, SLC30A6, HNRNPA1, ARHGAP23, SAR1A, CNN2, SNX3, YTHDC2, EMD, BTF3, NOP56, ACBD3, TAGLN2, RPL10, RAD50, NAP1L4, TPD52L2, RAB10, PALD1, STX18, VCP, SCML2, HNRNPH1, BBX, STK38, VDAC2, CORO1B, PEX11B, GCN1, RPL18, DDX17, PTPN23, TUT4, DDRGK1, NUCLEOLIN, ERCC6L, SCYL1, DNAJB6, BCR, PEX19, AKAP17A, TBL2, TAB2, FKBP4, PLD6, BCAS3, DIAPH3, PCBP2, PRKCH, HDLBP, ZMYM1, PPIA, PRUNE1, RPS29, NCK1, AHCTF1, SEPTIN9, UBE2J1, ASCC3, HUWE1, FAU, LDHA, SLC16A1, NUMB, SNRNP200, AGAP1, PHB2, RPL17, FANCI, SNX9, WFS1, MTHFD1, MACF1, CYLD, EIF2AK3, CISD2, METTL13, GIGYF2, CDKAL1, EPRS1, DOCK7, RPL36AL, CEP170, SNAP23, RPL38, CPT1A, EIF4B, CCT3, TOR1AIP1, SRRM2, DBN1, SLC25A46, CRYBG3, HNRNPD, MDH2, CEMIP2, HSPA1B, ATPAF1, UNC45A, GPATCH4, MTX2, PHACTR4, VCPIP1, PHLDB2, SLC1A5, OBSL1, BRAP, SRPRA, PARP1, APBB1, MYO6, WIPI2, GTF3C1, SRP72, ZNF318, MAGED2, PRKDC, ERCC4, WDR77, NCDN, VANGL2, PRDX6, TUFM, DHX29, PTDSS1, AIFM1, RPS11, RPS18, TOMM70, N4BP1, CTNND1, ABCF2, ARF1, PLEC, ERBIN, MRPS12, CNP, CAD, CCDC88A, MSH2, EHBP1, TTK, CENPE, C17orf75, TSC2, MFF, ARHGEF18, EXOC5, AURKAIP1, VWA8, CASP14, DHX9, PLS1, LONP1, SLC25A3, RHOT1, RTN4, PGRMC2, AGTPBP1, DLGAP5, SLC6A9, MON2, RPL35, ATXN2L, ESYT2, DHX15, CHMP2B, NASP, ZFYVE16, SLC30A1, RPS5, NTPCR, RDX, IGBP1, NCAPH, BIRC6, RPS15A, RPS23, XRN1, PLS3, TTC28, ACACB, CISD1, GART, USP5, CYB5B, RPL19, RAB11FIP5, SEC24A, WDR3, BPTF, PDLIM5, MYBBP1A, AKAP12, SSR1, CTTN, TMEM87A, ATAD3A, TMX1, ROCK1, RPL15, ZC3H11A, MARCKSL1, GAPDH, SEC62, NOM1, DSG2, ABCC5, EBNA1BP2, STMN1, SMAP1, NDC1, STAT3, PABPC1, MCL1, ELOA, SLC25A5, HSPA8, TCOF1, OSBPL11, CPT2, PRDM10, RUVBL1, RAB6A, ABCF1, PI4KB, MIEF1, GPAT4, PLEKHF1, SLC7A5, EGFR, EIF3G, DDX46, NSFL1C, HELZ, SLC1A3, TEX2, TRMT10C, PRSS3, BRIP1, GSTCD, SASS6, DHRS7, PRKAR2A, CDCA3, SEC61B, RAPGEF6, PPP1CC, OSBPL9, CC2D1A, VPS51, PTK2, GTF2H1, PYGL, RAB23, TANC1, C2CD5, HELLS, ANKLE2, CRK, EZR, EPHA3, MCAM, TP53I11, OCRL, UPF1, NOC3L, COPG2, ARHGAP21, ZCCHC17, PAPOLA, RAB11FIP2, SLC6A8, NME1, RRP1B, PGAM5, CORO7, EPS15L1, WNK1, NAA50, H1-0, PREB, MCM4, WWOX, USP14, RPL24, SPICE1, SAMHD1, LIMD1, NME2, MYO1E, PKN2, CSTPP1, EMSY, SCFD2, NOP9, ALG13, PIK3C2A, MTHFD1L, BAIAP2, TEX264, LYZ, DVL2, SRRM1, RPL26, HNRNPK, EPB41L2, PLA2G4A, TOX4, KANK2, GPAT3, TIMM50, FKBP8, NAT10, NONO, DAXX, DGKE, SBF1, MLX, BUB1B, APP, CCT2, BCL2L13, CFAP36, SYNE2, KIF14, SPCS2, RPL3, GDAP1, PES1, ARHGAP17, PIP5K1A, EPB41L3, PDZD8, BET1, COPB1, SERBP1, CDK11B, ITSN2, CHD8, NDUFAF4, RNASEL, PDLIM7, DVL1, LIN54, RPL28, GRK2, DLG1, LRRC57, H3C1, CROCC, NACA, KIF5B, LARS1, PPP6R3, ADAMTS1, PCMT1, ARL6IP5, UTP20, TBC1D10B, VPS13D, STBD1, SEC23IP, DST, CPSF6, C1orf198, LNPEP, NFXL1, LUC7L2, HSPA6, SEC16A, RAPH1, CBR1, SNRPE, BAX, FERMT2, PDLIM1, FANCD2, RIF1, TDRKH, PPP1R37, UNC13B, AGK, NCOR1, VAPB, PPFIA1, FTSJ3, PLEKHG4, NF2, RPS25, IPO7, PTPN1, CYB5R1, AKAP9, PDLIM4, KIF15, RPS10, USP33, EIF4H, TJP2, TMA16, LARP4, CFL1, IGF2R, ATP2B1, XPO1, KIF7, RPL27, KIF1C, JPH1, SLC38A2, SLC39A10, PCK2, NUP88, PRDX3, KPNB1, KNOP1, UTRN, FHL1, MTMR6, MIA3, SLC5A3, MTR, TACC1, RAB9A, TBC1D2B, TANGO6, HSPD1, OSBPL3, MARCKS, MYO10, TBC1D9B, EPB41, DSC2, PTPN13, MICAL3, EXOC1, PBXIP1, MARK2, PDXDC1, ACBD5, TRIP11, ARRB2, HDAC5, CD2AP, USP15, CEP55, RAF1, SLC19A1, UBA1, CLTC, CNN3, ETFA, FHOD1, RPAP3, UNC5B, RASAL2, RPS6, HLCS, ELP4, VANGL1, C1orf35, STX5, COPB2, CCT6A, LDHB, BOP1, STX12, ZBTB33, FLNB, SYNE1, JUP, POLD3, H1-4, NOP58, TIPRL, SRP68, DNAJC7, PAM16, STEEP1, SPDL1, RCC2, NEK4, VPS13B, ADD1, DDX3X, SLC25A10, PDCL, GTF2I, RSBN1L, NRDE2, MTFR2, TMPO, RPS27L, CACYBP, ITGB6, RBM26, CRKL, PKM, HSPE1, RAB29, CNNM3, DDX52, RAP2C, CAMLG, PRPF3, MAOA, RPL36, BSDC1, RPS13, ZNF512, EEFSEC, RPS4X, UACA, TBR1, PRKD3, KNL1, TUBB, BTAF1, SEC61A1, PRC1, BOD1L1, LEMD3, CCT5, SAP30BP, TCERG1, OCIAD1, USP30, SPEN, CIP2A, FRG1, C9orf72, EIF2B4, RPL23, DDX24, COG3, ACLY, UBIAD1, PNPLA6, CHMP5, ARHGAP1, PAK4, SYNJ2BP, SF3A1, CSNK1E, DDX54, INPPL1, EXOC3, SF1, TAOK2, PC, ATG3, ARL6IP4, RPS26, PRDX1, USP32, DDX39A, EIF4G3, ANKHD1, NDUFAF2, MSH6, CLGN, EXOC4, H2AC14, PCNT, IFNGR1, ATG2B, CHCHD3, KPNA2, RBM10, DYNC2I1, SMC2, KHSRP, MAP4, DHCR7, PEX13, ATP5F1B, HEATR5A, IFIT5, PRPF40A, AHCYL1, RPL34, DIS3, C11orf98, SDAD1, RANBP1, SYAP1, NEK9, SMG7, SCRIB, EXOC2, SYNJ2, AP2B1, OGT, RAB7A, DCP1A, IMMT, ARPIN, SHMT2, DENND4C, KIF11, RPS8, RPL22, RPS3, CCDC43, FASN, FBXL4, EIF4ENIF1, TUBA1C, POLR2A, PTPN11, PSMD1, GNL3, MYO9A, GAPVD1, CEP350, EIF4A1, TUBB4B, RHEB, HCFC1, NOP16, HSPA4L, RPS7, EIF5, RBM39, EGLN1, CXADR, POLR3A, BPNT1, ELAC2, RUFY1, ARMC10, RBMX2, NCAPG, USP7, KIAA0319L, RPL4, VBP1, LETM1, PICALM, TFRC, DVL3, ARHGAP35, GOLGA3, ARMCX3, AAMDC, JMJD1C, MTDH, PEAK1, SLC25A13, GCC2, EIF3C, AMER1, AUP1, RPL23A, ACSL3, ATG9A, RPL11, ITGB1, TMCO1, ESYT1, TTF2, CHML, COPG1, GOLGA4, TTC4, PEX3, SON, SAR1B, RPS9, MTX3, IRS4, SNAP29, IPO5, ST13, WDR6, NPLOC4, DDX5, NUMA1, KTN1, EIF5B, SYNJ1, GORASP2, RBM25, GOLGA2, OSBPL6, ZYX, SLITRK5, YTHDF2, SLC12A2, NCAPD3, VAPA, BNIP3, LBR, NOTCH2, TMEM109, CLMN, TUBA1B, SCYL3, HEATR1, MRTFB, MCCC1, SH3GL1, ALDH1B1, ADD3, MDN1, USO1, DPM1, ALMS1, ANKRD26, DIAPH1, PIK3C2B, STMN2, THOC2, REPS1, ELP1, ABCD3, SLC4A7, STX8, SLC26A6, RPL37A, MICU1, ARF4, GRIPAP1, PRPF6, SMAP2, SMC1A, STAU1, STIP1, CD99, RHOT2, RAB6B, HSPA9, PPIG, HSP90AA1, SMPD4, RPN1, ATP2A2, DNM1L, USP10, WDR41, EFTUD2, SALL2, GAB1, C2CD2L, PDCD5, MACO1, CBL, ARFGAP1, RPS16, PHF6, CHD4, RPTOR, RAB11FIP1, TRIM28, RABL3, FEM1B, AP3B1, DCD, DYNC2I2, DPYSL4, SEC22B, GOLGB1, VCL, VEZT, SPAG9, INPP5F, RPL26L1, CLCC1, RRBP1, RPL21, AVL9, RAB3GAP1, PFAS, ECD, ZNF281, NISCH, EXD2, TMF1, HSPH1, RPL6, EFL1, RNF123, RPS3A, SRPRB, SART1, ZC3HAV1, TTF1, PLCH1, HBS1L, EIF3A, CBARP, ERC1, GEMIN5, PSMD4, RANGAP1, PAICS, RAB2A, KIDINS220, LUC7L3, NSDHL, LSG1, LAS1L, MRE11, UBE2O, FAM135A, TCP1, DDX42, NUDC, WDR44, ENO1, RPL36A, RANBP3, CCT4, ANKRD17, STAT1, CLINT1, ANO10, NUP214, FAF2, GPAM, STT3B, DNAJC1, PLEKHA5, PRRC2C, PGRMC1, AHSA1, CACHD1, AHNAK, ACAT1, SLC33A1, RPAP2, NUDT5, OGA, CSDE1, MAVS, TYK2, EIF4G1, SGPL1, XPOT, RPL32, GTPBP4, LYAR, ATP5F1C, TECR, IRAK1, SSRP1, EIF5A, DBNL, MTMR14, HSP90B1, ASPM, PCCA, SUGT1, SLK, HMOX2, UBE2M, CHP1, SEMA4C, EFHD2, ACSL4, EPB41L5, RAB1A, KPRP, ZW10, MICU2, ARFIP2, RANBP2, LRRFIP1, AFDN, RAB3D, PEX14, UBAP2L, IARS2, POLA1, HM13, NUMBL, PFN1, GULP1, LATS1, PASK, RPS20, TSC1, SPAG5, CNOT1, RPL27A, GNL2, CKAP5, RAB3GAP2, MTFR1, IGF2BP1, RAB21, MUC19, NAP1L1, CAAP1, DSP, RPS27, SND1, ARL1, PI4KA, SEC24B, TP53BP2, DNAJB1, KDM3B, LARP1, ARHGEF40, RACK1, AP3D1, HSPA4, DMD, CCDC47, VAMP3, GNL3L, VPS13C, VKORC1L1, STK39, AMOT, UBXN4, GBA2, EEF2, INF2, RICTOR, RBFA, SLC38A1, ZNF598, HK1, SURF6, COIL, GOLGA5, SLC12A7
Column: elife-45916-supp4.xlsx-Rheb_QL-Gene_NAME

Paper: PMC6639074 (part 7 of 7)
